Paper: PMC3918476
Gene lists read by software from the paper's tables and supplementary files (Rummagene). Names were converted to human gene symbols, whatever the organism studied; row order is not kept.

Column: v1.xml-Table_1-Gene_Symbol
Genes (38): ACTL7B, ANKRD18A, ANKRD20A1, ASTN2, BRD10, C9orf50, C9orf57, CCDC171, CCIN, CFAP157, CIMIP2A, CIMIP2B, DMRT2, FOXD4L3, FOXD4L4, FOXD4L5, FOXD4L6, IFNA16, INSL6, LCNL1, OBP2B, OR13C4, OR13C8, OR1B1, OR1J1, OR1L1, OR1L3, OR1L4, OR1L6, OR5C1, PIP5KL1, RNF183, SHOC1, SPATA6L, TRPM3, WDR31, WDR38, ZFP37

Column: v1.xml-Table_3-Tissue
Genes (69): ABO, ACO1, ADAMTS13, ADAMTSL2, AK8, ARID3C, C9orf50, CAMSAP1, CCL21, CDK20, CDKN2A, CFAP95, CNTRL, CREB3, FANCC, FIBCD1, GKAP1, GPR21, IFNA14, IFNA16, IFNA21, IFNA5, IFNK, INSL4, KIAA1958, KLF4, KLF9, LCN6, LCNL1, LHX2, LHX3, LRRC8A, LURAP1L, MPDZ, MUSK, NAIF1, NR5A1, NTMT1, NTRK2, OBP2A, OLFM1, OR1J1, OR1K1, OR5C1, PBX3, PIP5K1B, PRUNE2, RASEF, RGP1, SLC24A2, SLC35D2, SPIN1, TMEM215, TMEM268, TRPM3, TRUB2, USP20, WDR31, WDR38, ZBTB34, ZBTB5, ZBTB6, ZDHHC21, ZMYND19, ZNF510, ZNF658, ZNF79, ZNG1A, ZNG1F

Column: v1.xml-Table_4-Gene_symbol
Genes (15): ANP32B, ARPC5L, DPP7, FAM120A, FKBP15, FUBP3, HINT2, NANS, NDUFA8, PLIN2, PTGR1, RAD23B, RPS6, SET, SH3GLB2
